Source: Rummagene, which extracts columns of genes from supplementary tables. Genes are given as human symbols even where the study used another organism, and not in the table's order.

Genes (18): ALK, ATM, BRCA2, BRIP1, BUB1B, CDH1, FANCA, FANCD2, FANCI, FANCM, MSH6, NBN, PALB2, PTCH1, RB1, RECQL4, SUFU, WT1
Column: v1.xml-Table_2-Gene

Genes (19): ALK, ASAH1, ATM, BRCA2, BRIP1, BUB1B, CDH1, FANCA, FANCD2, FANCI, FANCM, MSH6, NBN, PALB2, PTCH1, RB1, RECQL4, SUFU, WT1
Column: v1.xml-Table_3-Germline_mutation

Paper: PMC6475492
